Paper: PMC12095064
Source: Rummagene, which extracts columns of genes from supplementary tables. Genes are given as human symbols even where the study used another organism, and not in the table's order.

Column: 41586_2025_8757_MOESM13_ESM.xlsx-Fig_5i-Genes_highly_expressed_in_14r_medial; 41586_2025_8757_MOESM13_ESM.xlsx-Fig_5k-compared_to_all_other_genes; 41586_2025_8757_MOESM13_ESM.xlsx-Fig_5k-compared_to_genes_highly_expressed_in_other_regions
Genes (143): TANC2 DPYD CACNA1D LHFPL4 PID1 PAK3 MAGI2 LRRTM4 ASIC2 ERC2 TENM2 CACNA2D1 TMEM178B RBFOX1 CNTN5 RNF213 ZSWIM6 AGBL4 EXT1 KDM6A FRMD4A TMEM108 ANK2 ASAP1 CLVS2 LDB2 GRIN2A MDGA2 KCNQ3 KCNMA1 XKR4 GABRB1 SKI R3HDM1 CHSY3 DCLK1 FSTL4 MT-CO2 RYR3 BSN FGF14 NRG3 FSTL5 KIRREL3 L3MBTL4 OPCML LSAMP PTPRS GABRB3 RYR2 KCNB2 PGBD5 DLG2 MACROD2 SHANK2 PTPRG SCN8A ROBO2 FGF12 GABRG3 TMEM132D LRP1B NEGR1 MT-ND4 AUTS2 PTPRD NRG1 DCC MGAT5 NTRK2 PTPRT ADGRB3 ARHGAP26 KIAA1549L SLC39A11 DLGAP2 PHACTR1 XYLT1 DMD RABGAP1L SHISA9 PCDH9 GRIK3 CNTNAP5 GPHN AFF3 ZCCHC7 NRXN3 NLGN1 CADM1 TENM3 DPP10 CNBD1 GRIK2 PCLO PRKCA RGS7 CSMD2 CNTNAP2 XKR6 NKAIN2 CNTN4 CELF4 HOMER1 TSHZ2 NRXN1 IL1RAPL1 ZBTB18 ITPR1 ADGRL3 KCNIP4 CTNND2 CEP112 NCAM2 MT-CO3 CADM2 NAV2 STXBP5L FMN2 CELF2 CLSTN2 PDE10A ATRNL1 NYAP2 KDM2A PCNX1 PPP2R2B GRM1 CACNA1A RBFOX2 MED13L MMP16 KHDRBS2 GRIN2B CSMD1 DLGAP1 CSMD3 CADPS PDE1A GRM5 UBE2E2 ST6GAL2 TCF4

Column: 41586_2025_8757_MOESM13_ESM.xlsx-Fig_5i-Genes_highly_expressed_in_other_regions; 41586_2025_8757_MOESM13_ESM.xlsx-Fig_5k-Unnamed_6
Genes (601): THOC7 NDUFB6 NDUFC2-KCTD14 SULT4A1 MLF2 MYL6B SEC11C CPE NDUFS3 IAH1 PSMB3 PSMD4 C1QBP RPL31 PSMC5 RBX1 NDFIP1 MRPL14 ATF4 PAK1 PEA15 TTC9B TXNL4A VDAC3 NOL7 POLR2C B4GAT1 CHGB DNAJB6 TMEM14A SS18L2 ISCA2 CLU OSBPL1A SAP18 RNF39 ATP6V1E1 TPM3 METTL9 SNU13 RPS11 NOP16 GABARAPL2 SUB1 XRCC6 CYTH2 AK5 STMN4 SNAP25 HSPH1 PSMB6 TUFM CHMP2A TRNAU1AP SLC25A4 HNRNPA2B1 PFDN2 NDRG4 SGCB SNCB CD81 CKB ATP6V1D CAPRIN1 CALY NCDN WBP2 TMEM160 RBFOX3 SMIM43 OAT SYT13 PSMA2 DPCD CDK5 NDUFB7 CLCN2 YWHAE GAP43 EIF3K TPT1 LEPROTL1 SCOC HSD17B10 HECTD1 RPAIN CISD1 DDX1 TCEA2 RTN4 MRPS18B PRDX2 ATP6V1G2 SUMO1 NDUFS8 SCG5 ATP6V1G1 CRYM MRPS34 RPS9 RBFA CAMK2N1 MDH1 SRP9 SLU7 ARL2 HAGH RPS25 PSAP NOP10 ADD1 TMSB10 SCN1B GADD45GIP1 ABHD12 TSPAN7 PTPRN RPS21 MRPL55 PLD3 SMARCC2 CALM2 PSMD13 GAPDH RWDD1 SCRN1 RSRC2 DYNLL1 NRGN DOC2A PPP2CB RPS17 ENO1 APEX1 CCDC124 MRPS26 ATP1A1 LAGE3 PSMB5 CIMIP2A HSP90AA1 SPCS1 POLR2E ARL6IP5 CTSB SUCLA2 RHEB NDUFA8 OTUB1 SHC4 DCTN6 TMEM205 FAM13A MRPS25 RPS4X TMEM126A FAU RPS16 AKR1B1 ITGB1BP1 FEZ1 SRP14 CAPS2 NAE1 PET100 ZFAND5 ATP6V0C RPS6 RAB6B SRA1 LTAP1 CAMK1 CSTB COPE BLVRB HLF ACTB POLDIP2 PTS NSG1 DAZAP2 EIF4A2 PCSK1N IGSF8 ATP6AP2 PREPL PRDX5 ARF1 SYT4 ATP1B1 SNF8 THYN1 MRPL32 NEFL NAPB HSPA13 PSMC2 GSTO1 ID2 LSM4 SNRNP25 ARHGDIG MGST3 CCT3 RAD23A EIF4A1 SOD1 CCNI2 STMN2 VDAC2 ARHGAP32 PPP2R5D TTC1 NDUFA12 ARPC2 STK25 CCT8 MIEN1 OAZ1 COPS8 RPL24 NDUFA1 POMP ATOX1 CAMKK2 MORN1 DNM1 STXBP1 MRPL51 DNAJC19 STUB1 TSPAN3 MEA1 OCIAD2 CLTB EMC6 HMOX2 PSMA5 YWHAH FLOT1 ACOT7 CACYBP CUTA ARPP19 MPC2 BSCL2 RTN1 NDUFB5 NDUFAB1 PPA1 GOT2 PDRG1 G3BP2 SQSTM1 TRAPPC1 AMZ2 SH3GL2 GTF2H5 MAPK9 NME7 RAB3A ANXA6 RDH5 ARL6IP4 NDUFB2 PSMB7 MRPS24 CAMKV KRT10 SERTAD2 TMEM14C ITPKA STOML2 MRPS14 AP2S1 CFAP36 SSB PVALB PKIG PRMT1 APLP1 MAGED2 MRPL35 SRI ITM2C CLTA WDR83OS RPL8 POLDIP3 PARK7 RTN3 HAX1 FBXO10 CRIP2 BRI3 INPP5F CHCHD1 CFDP1 SARAF CHN1 ANAPC11 WFIKKN1 SIRPB1 PAFAH1B1 NDUFA10 RBM8A GDE1 NDUFV1 PJA2 NDUFB9 SNCG RNF11 MARCKSL1 SLC25A5 APBB1 SEZ6L2 NDUFS5 RPL4 THY1 GLO1 CALM3 LY6H DBNDD2 ATP2A2 VDAC1 MDH2 VPS28 FXYD6 CPLX1 NKIRAS1 TUBG1 BNIP3 PSMA1 YWHAB TMEM59L DCTN3 DYNLRB1 FDFT1 SLC25A11 SLIRP PMPCB RPL9 SPINT2 VCP NT5C3B EBNA1BP2 FAIM2 DDX5 NDUFS7 PDP1 MORF4L1 TM2D3 STMN3 UCHL1 SLC22A17 PRMT8 TBCB ITM2B ACTR1A NDUFB4 HIGD2A RPL19 SPARCL1 COPRS AK6 DRAP1 TUBA4A PINK1 RGS4 SDHB EIF5 TERF2IP TIMM17A HSPA4 GABRA1 CCT7 EXOSC5 RPL18 VSNL1 SLC12A5 SNRPB NGEF COMMD1 CHMP5 MBP RPL26L1 GNG3 UBE2V2 DDOST GNAI1 NDUFA2 NUDT9 CCK NDUFA7 MRPL18 CCT4 HSP90B1 PSMC3 PQBP1 BEX1 ALDOC TCEAL5 MRPL12 TAGLN3 UBXN11 TSC22D1 CCT2 GET3 CUEDC2 CDC37 RPS7 RPL5 ARPC3 RASL10A GSTP1 ARF3 AHSA1 RPL22 NPDC1 EMC7 BEND5 ESRRA FTH1 MRPS12 NUDT14 ASPH CHIC2 ACTG1 MAP1LC3A NDUFB10 TMEM25 PAFAH1B3 AK1 NUDT4 FAM3C ROGDI FH PLP1 STMN1 PCP4 NDUFV3 PPP1R1A FSIP1 BPHL KRT17 NCALD NAA20 CMAS HCFC1R1 HINT2 PFKM PPP1CC SEC61G HIVEP2 SLC25A3 PSMB4 UBE2Q1 TIMM10 PFDN6 DPYSL2 PYURF SDHAF2 DKK3 NDUFC1 SEC62 RPL15 RAB11A SERPINI1 ZNF706 SMDT1 GNB1 CHGA CNRIP1 ATP6V0D1 OCIAD1 TNNT1 RASD1 TMEM14B NSF SYNJ1 FHL2 SST PDHB ISCU PTGES3 TMEM70 NAA38 ERH EXOC3 HK1 EIF4H SNX3 CISD2 NFS1 HOPX TIMM13 TMEM59 MAP2K1 INO80E RPL34 CHP1 ELAVL2 ATL1 CGREF1 NENF GPR162 CDC42 QDPR PGP RPS23 CWC15 MOBP RPS3A ETS2 CCNI SUCLG1 DDRGK1 MAL2 GOT1 PSMA4 ARF5 GSTM3 AP2M1 GSTM5 ATP6V1F TMEM147 SMIM13 SNAP91 SNTG1 EDF1 RPL35 TUBB3 UBE2S SNRPN PCBP1 SMIM19 ATP6V0B FABP3 TUBB4B GNB5 FUOM DSTN TRAF3 HYPK POLR2I ZNHIT1 ROMO1 KLHDC3 MRPL27 AP1S1 EIF1B NAP1L4 CDKN2D NPTX1 RPLP2 EIF4G2 UBL5 MRPL28 SNRPB2 CAMK2G CLIP3 GSTA4 VPS29 COPS5 PSMA7 ARL1 ADAR ATP6V1H CAP1 IDH3B SNCA MAP1LC3B2 NDUFS4 TNNI3 GHITM NRN1 ENO2 FAM162A SPRYD3 FHL1 NDUFA5 EIF3E RPSA SERBP1 RPS24 NCBP2 SCG3 EIF3F PFDN4 PPP2R1A RPL30 PSMB1 PGRMC1 UGP2 MPV17L2 DENND5B LAMTOR1 ISCA1 RAB14 PPP1R7 HSPA8

Column: 41586_2025_8757_MOESM13_ESM.xlsx-Fig_5i-Genes_highly_expressed_in_Midb_or_CA1_S
Genes (531): IGF1 CACNA2D2 RGS4 TEKT5 TBC1D4 KLHL13 CD83 GPHN GPRASP2 APOE COPG2 NCALD GJB1 ADGRA1 NXPH3 FNBP1 CALB2 KANK4 DISP2 NFATC2 MECOM SEMA6A GRIA4 TAL1 EBF3 ARL4C RPL13A PDLIM2 DNM3 GAD1 CCDC82 CLCN5 HAP1 TOX HJURP RGS10 MORF4L1 CREBRF STMN1 NELL1 RPH3A SLC35F1 EEF1AKMT4-ECE2 XKR6 FGF14 ERBB4 GRIK3 KCNIP1 NPAS3 LRBA CSRP1 KLHL1 RSRC1 IRX1 PLCH1 FSTL5 MAB21L1 NOVA1 NETO2 SORCS1 DCLK1 CGNL1 BCAT1 CLDN11 GLRA3 TMEM255A GARNL3 SNTB1 ETV5 KCNF1 TCF7L2 SV2A PATJ BCL11B ZWINT ANK1 RPS9 AGBL4 MDGA2 ZNF521 PFDN2 GATA3 SCN1A ADSS1 PID1 ZC3H7A LPIN1 RERG AMOTL1 TSPAN2 RCAN3 PCDH15 PRLR KCNAB3 ISCU NRG1 ZEB1 STEAP2 GAP43 ESRRG BCAS1 CD44 OLFM3 SPP1 UBASH3B WWOX SACM1L PGM2L1 CTNNA3 ENHO MAP7D2 ELAVL4 GULP1 AKAP9 ID2 SDK1 DOCK2 TNRC6A KCNH7 INA SIX3 TMEM117 TRPM3 VWC2L DPY19L1 INPP4B SLC6A3 LHX1 CSPG5 PURA MT1A LHX5 KAZN VAMP1 GPX3 NRSN1 ASPA FNDC5 ANKRD34B LUZP1 GRIN3A KLHL33 JARID2 FUT9 GNG11 SPOCK3 TFAP2B PPP1R14A NCAM2 CLU DST MAP3K1 SST COL11A1 TMIE NPSR1 ASB16 ADARB2 ISOC1 L3MBTL4 DSCAM RGS8 TMEM163 ARHGAP36 TH CNP NBEAL1 DMD TTYH2 LMO3 USP29 TMTC2 GPC6 NRXN3 MOG CHSY3 PLLP LRRC75B ZNF483 ZNF618 PSD2 DPP6 FLYWCH2 MCTP1 GRM8 NRTN LARS2 F2R OPALIN IL1RAPL1 CALCA HTR1B ZFPM2 CNTN6 NIPAL2 CDH7 GPR139 PCDH7 NTM OTX2 RPRM MAB21L2 PCDH9 ENPP2 OSBPL3 CAMK2N2 ALK IL31RA CBLN2 SMIM17 CIT RPS8 TRPC3 NRSN2 ASS1 GRB10 FIGN SCCPDH SATB1 HS3ST5 UNC13C SGPP2 PHLDA3 ABAT TNFSF13B DNER PCDH10 NXPH1 OSBPL9 IRX3 CACNB4 LRP1B HPS5 KCNC1 KCTD8 TMEM178A CTXN2 CNTN5 LIMK1 KIF26B KCTD9 SAMD4A TENM2 RESP18 EPHB1 EML2 XRCC3 CFL2 HTR2C CDA ASIC2 PCP4L1 KCNMB4 SCG3 SHOX2 NDST4 EFHD2 TPPP3 ARHGAP24 NCMAP ITSN1 CHGA HCRTR2 VSTM2A GRIP2 GALNTL6 SEC62 TMEM91 TMEM278 CEP112 MOBP NKX6-2 CA8 NRIP3 FRMD5 SCN4B PLD5 RGS16 SLC17A6 FAM13B ELMO1 RET NAP1L5 TTC39A MAG LYPD6B FLYWCH1 SCG2 VAV3 TSPYL2 RBP4 TMEM130 HS3ST4 SYN3 GRIK2 C1QL4 PRSS12 CNTN1 NALF1 CACHD1 BAIAP3 SULF2 CDH18 GPC5 ENO2 SLC38A1 MYL4 TACR1 FGFR2 METAP2 PTPRD SLC32A1 GRIK1 RGS17 OLIG1 KLF12 DPP10 CNTNAP4 KREMEN1 ARAP2 EXOSC5 AHI1 ENDOD1 PTPRM UBE3A PRR18 IRX2 PCP4 GRM3 DGKK CCDC85A ARHGAP18 LIN28B PACS2 SNX8 GAD2 NKX2-2 IMPACT PDZRN4 ARHGAP22 SLC8A3 ANKRD55 EPHA8 DYNLL2 CLIC4 NRIP2 VWC2 CNTN4 FCHSD2 CDK8 PBX3 CXXC4 MAPK6 TF CYGB PCDH11Y NACC2 RASGRP2 APOD MSI2 RND2 FA2H TMSB10 DDC NGB HCRTR1 CNTNAP2 DLK1 GABRG1 MGAT4C MBP TSC22D4 GLRA1 NTNG1 ACHE ST3GAL1 SCD ESRRB ALDH5A1 SPARCL1 ZFHX3 DNAJC12 PLCB4 ERBIN RASSF4 TSHZ2 CAMK1D DZANK1 TOX2 MAGI2 MACF1 GABRA1 RNPC3 DCC CST3 LUZP2 SCN9A SPARC ERMN ZDHHC20 GPRIN3 CA2 CDAN1 NHS QDPR PDE4D SGCD AFF2 PRMT2 UBAP1L QKI GRIP1 GATA2 SYT2 TTN SLC1A2 EPB41 THRB ST8SIA6 FRMD4A RIT2 MAL GRID2 RCAN2 KCNJ10 PTH2 FBN1 SGCZ SYNDIG1L CSMD3 PVALB DIP2A CTXN3 CDH4 DACH1 SLC12A2 TTC28 PARD3 PODXL2 FEZF2 LHFPL3 CHRM2 VAT1L SERPINF1 LINGO2 LRRTM4 RBMS3 UGT8 NEFH ASTN2 VOPP1 OPRK1 ASIC4 BEND6 CPLX1 GNAS DRD2 HSPA4L HLF AGT EEF2 FLT3 SLC25A13 SMIM1 LBH MAGEL2 CTNNA2 CAMTA1 GPRASP1 ZNF423 CHRNA4 COL25A1 CCSER1 SAMD5 KIF5A EBF2 PMFBP1 SLC6A11 SDSL NAP1L2 SYT6 GALNT13 UNC5C RTL5 PLEKHB1 PLP1 EBF1 SPON1 LSAMP ZNF23 ROBO1 LDHB ANO4 KIAA1217 ALDOC INPP5F CAST CHD6 PEG3 SEMA6D PCBD1 TENM3 LYPD6 RORA MAP1B RIMKLA AP1S2 C1QL1 ZFHX4 FGF1 PCSK1N EPB41L3 DRC8 RAP1GDS1 ELAVL2 NDRG2 CDR2 KCNH8 SUSD2 LRRC4C CMSS1 SNCG PEAK1 PTGDS SNRK SRGAP1 APEH COL16A1 FOXP2 ABTB3 PTPRT

Column: 41586_2025_8757_MOESM13_ESM.xlsx-Fig_5k-Unnamed_1; 41586_2025_8757_MOESM13_ESM.xlsx-Fig_5k-Unnamed_5
Genes (407): GABRA2 CMTR1 SV2A NFKBIA LGALS3 HDAC9 GABRA4 ASMT TNNC1 GSK3B OGDH PDE6C CHRNE CRHR1 PDE4A ADRB2 EDNRA HTR1A SMPD1 GRIA2 PTGS1 KCNQ4 HTR2A ADRB1 GRIN1 PTGS2 MAT2A CYBA CYP19A1 CA2 DNMT1 ATP1A1 CACNA1D SLC36A2 PCNA KCNB1 ADRA2B KCNQ1 CYP2J2 KCNH2 KCNK4 PRKDC CA3 HDAC2 KCNJ10 GRIK4 CACNG1 WARS1 KCNK2 NQO2 PDE1C GRIA1 KCNV2 RYR1 CHAT GRIK5 KCNV1 PGR MAOA KCNH4 KCNH3 CHRM5 CHRNA3 GRIK3 GABRA1 CHRM2 PDE4C KLK3 TRPV1 DRD5 SLC6A2 CACNA2D1 TLR4 HTR3B SCN4A KCNG3 GLRB GABRP GAMT CYP3A4 GABRG1 CHRNA5 ATP2C1 AMD1 GABRD CYBB CARTPT DHODH SCN11A KCNH1 BCHE SLC6A4 GRIK2 MC2R KCTD12 ADORA2A KCNJ5 GPT PPARD RPS6KA3 PKIA KCTD8 PTGDR2 CHRFAM7A MAPK7 OPRD1 ABAT CACNA1G KCND3 CALM1 SCN2B CHRNB3 TAAR1 SIGMAR1 OPRL1 GPT2 ORM2 GNMT PDE5A KCNK6 KCNH6 CLCA1 GABRQ KCNA3 CACNB4 HTR2C TP53 OPRM1 NCF1 CREB1 AOC3 KCNC3 CHRNA6 PDE3B KCNG4 SLC32A1 HTR1F ZACN HRH3 WARS2 CES1 KCNQ2 SLC36A1 ACADSB GRIA4 GLT6D1 NOS2 KCNA7 OPRK1 KCNS3 ESR1 SLC6A3 KCNMB1 SCN2A KCNN3 NR3C1 KCNJ13 DBH KCNG2 MC1R AS3MT KCNS1 HTR6 PDE6G HTR7 GRIK1 GABBR1 CHRNB1 GABRG3 MTNR1B CHRNA4 GABRA3 SLC7A11 KCNN1 DRD1 PTGER2 CHRNG KCNN4 CHRM4 CACNA1H DRD2 TTR PRKAB1 AKR1C1 ADRA2A KCND2 ADRA2C CALR PDE10A CACNA1C KCNMA1 SCN10A CACNB1 CHRNB2 ALDH5A1 CRHR2 PIK3CD KCNMB2 PRKAG3 CHRNA10 SCN8A GM2A RNASE1 MT-ND1 KCNMB4 CCND1 TNFAIP6 SCN7A DRD3 RAC1 GABBR2 MAPK1 KCNA10 LTF PTAFR ROCK1 HRH2 NCF4 CACNB3 GABRB1 GRIN2A GABRB3 NR3C2 ASIC1 MPO ALDH2 MC3R SLC6A1 KCNK10 CASP3 KCNC4 KCNA6 HTR4 RAC2 ATM KCNC2 BDNF KCNH7 KCNK18 CACNA1F CHRNB4 MTNR1A GRIA3 KCNK13 PRKAB2 SCN5A CACNA1S S1PR5 KCNQ3 CHRNA9 PRKAG1 DRD4 PDE8A KCNK15 NTRK1 DLG4 ORM1 IKBKB KDM1A TRHR ADRA1B TRPA1 MAPK6 KCNQ5 KCNS2 GRM5 TACR1 PDE11A SCN1B HTR3A ATP5F1D PDE8B ITPR1 PRKAG2 KCNA1 PDE2A HRH4 CHRM1 ADORA2B PDE3A PIK3CB KCNH8 KCTD16 CACNB2 FAAH PDE7A HSPA5 CALY PRKAA2 KCNB2 S100A4 PDE1B PDE7B PDE6B GRIN2C KCNA2 MAT1A KCNA5 SCN1A CHRNA1 NTRK2 KCNN2 PTGER1 RYR3 PDE6A SLC29A4 KCNK9 KCNK3 KCNK12 PRKAA1 TRPM8 CA1 HTR2B CHRNA2 MAPK15 PPARA PDE9A CBS HRH1 SCN9A GABRA6 PIK3CA IMPA2 MYC CYP7A1 TBXAS1 COMT PDE1A GABRG2 PRKACA ADRA1A HTR1D NISCH ACHE AR MAPK4 ROCK2 PLA2G2A ADORA1 CASP1 NCF2 HTR1B PREP CACNA1B GRIN2D KCNA4 MC4R GAD2 PDE6H GABRE CA4 GABRA5 ADORA3 HTR3E SCN3A PDE4B MCHR1 KCNMB3 CHRNA7 GLB1 EPX KCNC1 ADRB3 CHRND PDE4D NEU1 GRIN2B TRPV3 GABRB2 ANO1 RORB HTR3D MAPK3 PGRMC1 MAOB ITPR3 GRIN3A CACNA1E CHRM3 KCND1 GLRA1 KCNF1 HTR1E SLC5A8 PPARG RYR2 ITPR2 HTR5A KCNK1 HTR3C KCNG1 GSTP1 ADRA1D SLC18A2 CACNA1I SCN4B KCNH5 CKS1B KEAP1 S1PR1 IMPA1 EEF2 GLTP SCN3B MC5R NR1I2 GRIN3B
